Paper: PMC13635034
Gene lists read by software from the paper's tables and supplementary files (Rummagene). Names were converted to human gene symbols, whatever the organism studied; row order is not kept.

Column: v1.xml-Table_1-Gene
Genes (17): ALDH7A1, ECHS1, MCC, ACAT1, PFKL, GPX3, ATP5F1D, NDUFV1, BCKDHA, FBP1, ACO2, ETFB, ALDOB, PLG, SLC2A5, REN, NDUFS7

Column: v1.xml-Table_3-Gene
Genes (10): ALDOB, ECHS1, ETFB, ACAT1, NDUFV1, ACO2, PFKL, BCKDHA, FBP1, GPX3

Column: 11030_2026_11528_MOESM2_ESM.xlsx-S4-Table_S4_Identification_of_250_DEGs
Genes (248): NQO2, ST3GAL4, GLUL, TMX1, HSPA5, MCAT, HLA-G, FOXO4, PECAM1, HLA-DPA1, DDX42, LAPTM5, CYP2A13, DEXI, KIF13B, MTX1, LDHA, CD74, SLC7A7, WDR1, ATP5F1D, HSBP1, QDPR, TMSB10, ERF, EWSR1, ANXA4, PCBP4, MED13, DMBT1, VCAM1, C1QB, HAAO, UBXN4, RND1, HNRNPR, PFKL, NAB1, PMM1, POLD3, GATD3, FXR2, ARPC5, RPS6KA4, RFXANK, YWHAH, WSB1, PTP4A2, HCN4, LASP1, ELAVL3, MYL12A, TM4SF5, TMEM123, ACTR3, PLG, EVX1, TAL1, CLK1, OPLAH, OGT, MAPRE1, TCEA2, RCOR1, C1S, STAC, CD46, TMED2, DHRS2, CLIC1, REN, IFITM3, HLA-F, C6orf62, ARPC2, RHOA, PPFIA3, TYROBP, FAM3A, COL4A1, HNRNPA1, STAT1, PON2, PIN1, SERPING1, SLC13A2, TAPBP, CUX1, MSN, WDTC1, CADM4, CUL4B, ZNF292, CBFB, MYOM2, SLC2A5, RAD23A, ASS1, KLF9, UNC13A, RBM3, DRD2, GPX3, CLDN3, AGPAT1, TES, ALDOB, S100A11, HLA-DPB1, PCK2, IFNGR1, KRT18, SLC34A1, URB1, NR1H2, SHC3, PNLIPRP1, MGAT1, PTPA, PLAAT4, HNRNPC, NEK9, MMP7, KLRC3, ROR1, CHD4, ETFB, NPC2, ACAT1, TUB, ECHS1, SRD5A2, GSS, RAB27A, LMTK2, EIF4EBP1, MANF, ACO2, GDI2, CRY2, PSMA4, CELF3, ST3GAL2, PFN1, PSME1, DPF2, CCT2, NID1, RAP1B, PHB1, NAGLU, SPTLC1, SH3BGRL, HLA-DMA, NKX2-5, DHX15, DPEP1, EEF1D, FNDC3A, DHRS3, YARS2, CCT6A, ALDH1L1, HLA-A, HLA-DRA, TREH, CBX7, PSMD10, RENBP, KPNA2, ARF4, SSRP1, CFL1, XRCC1, TBX6, NCR2, REEP2, PTOV1, IGFBP6, TRA2A, SELENBP1, BZW1, HSF4, XBP1, ALDH7A1, WFDC2, CCS, HEXB, ARAF, CARS1, TRAPPC6A, C1QL1, CEACAM1, UROS, MAST4, MAPK11, USP20, XRCC5, HTRA1, TIMP1, DLG4, IRS2, EFNA3, ALDH2, ACTR2, ACOX3, PAFAH2, BCL2L2, TAGLN2, FBP1, SFN, WTAP, USP2, DSCAM, NDUFV1, SF3A2, TM7SF2, LRP3, RNF41, TUBA1B, UBE2I, BCLAF1, FNBP4, FAM50B, CAPN3, NDUFS7, ST6GAL1, PALM, KLK1, NFE2L2, YBX1, NONO, CYP4B1, CPD, ANKRD17, RNF167, VIM, ANXA5, TPM1, IQGAP1, BCKDHA, IFITM1, CBX3, ARL6IP5, VEGFB, TUBB3, TCN2, H2AC8

Column: 11030_2026_11528_MOESM2_ESM.xlsx-S5-Table_S5_Genes_corresponding_to_each_module_in_WGCNA_analysis
Genes (1946): DNAJB5, PIK3CD, ALDH3A2, TKT, MXD1, THY1, PLAAT4, NFKB1, SSB, AQP3, STAT1, FOS, CDC20, HEXB, LPCAT1, SOX4, HLA-G, SLC36A1, ALDH6A1, XRCC5, E2F3, CEACAM1, NRTN, MAGED1, CDK2AP1, CLSTN3, SEMA7A, LMO4, SPOP, GZMA, TNNT3, POLD1, RGR, JARID2, TSLIG3A, ARVCF, LAGE3, G6PC1, ALDH4A1, ID1, DEFB1, SLC7A1, GSTT1, SDCBP, SMS, LY96, PLG, HLA-A, TRIB2, SLC12A2, CAPG, POLR2A, KRT19, VSIG4, RHOD, ACP2, CKB, ZNF146, CASP1, LSM3, IL4R, SETD1A, CKS2, HNRNPD, TRAF4, BAZ2B, RPL31, SPINT1, C2, PPP4R1, ALDH1L1, ADAMTS2, ZC3HAV1, MAPK8IP3, BCLAF1, PEPD, SLC17A1, CCT7, CYCS, SERPINB9, LAPTM5, HMOX1, TSC22D1, NRDC, PYGB, ZNF451, MEGF9, COL4A1, LASP1, TUBB, SLC5A6, WWTR1, ARHGAP4, VEGFA, IGFBP7, S100A4, GP2, GNAS, CBX3, MRPL23, CKAP4, RGS5, RANBP6, F13A1, CAT, TNFRSF14, INPP5D, TPD52L2, NLGN4Y, NPC2, PAX7, RIPOR2, ZYX, CXCL10, SNCG, NT5E, PTN, MYOM1, SNRPB, LGALS8, PLAT, CCN2, HLA-DPB1, IRF6, CHD1, EDC4, CYP4F2, TUBA1B, NDUFB7, INSIG1, PLIN2, RNF5, MAP3K5, TRIB1, PLOD1, CACYBP, RASA3, KCNJ1, RNASE1, MPI, QDPR, POU3F1, TM4SF1, LGALS3, ST3GAL6, SLC1A4, HBP1, FCGR2B, EVI2B, ANXA11, BCKDHA, BRD3, PLEKHA6, ADH1C, TRPV6, KCNN3, RGP1, FLOT1, CALCOCO2, NFYC, MAG, CHI3L2, PLTP, RPL34, STARD7, NNAT, PDE2A, CADM3, PFKFB4, PLXDC1, AP1S2, AZGP1, NUDT3, S100A10, MYL9, ITGB4, UPP1, KDM2A, KLHL21, ASMTL, RSRC2, CD1C, HERPUD1, LUZP1, RPL37, VAV1, FN1, VCAN, NCF4, AIP, SKAP2, MME, KTN1, IDI1, MSN, CXCL12, GTPBP6, CSDC2, CD2, SYN1, CENPB, PEBP1, COL1A2, PLK3, IFITM1, LILRB3, LAMB1, FOXO1, TRIM22, ALOX5AP, UCN, COMT, SLC46A3, PDLIM1, ENC1, PRKCE, IFRD1, ELF4, HADH, RIT1, MVP, JUNB, SLC34A1, H2AZ1, BHMT, TUBA1A, EMILIN1, KCNF1, CPNE1, PAX8, EPB41L3, SGK1, IFI16, ETFB, BAZ1A, WHR1, PYGM, FMO2, PCK2, BTD, LILRB5, SYK, LCP1, RPS15A, CD44, PARK7, CALR, CLDN10, SH3YL1, RNF19B, COQ9, S100A13, EIF6, PFDN1, TMT1A, SLC17A7, TAPBP, SCP2, TARDBP, IMPDH2, SLC22A6, SCNN1G, MORC3, TCEAL4, GNRH2, CARM1, APOM, ACIN1, EGF, SURF1, ACOT7, RNF44, DAD1, TALDO1, NMI, PRMT1, ADH1B, CPD, CORO1A, NFIL3, PGD, POLD4, SMARCE1, ICAM2, GLRX, C11orf58, SERPINH1, NDUFC1, PRDX1, TNNT1, PLAAT3, OAT, MAP3K11, SLC35D1, SLC13A3, SLC30A1, UBB, CSTB, GUCY1A1, SDR39U1, KPNA1, ALDOB, SLIT2, GATA4, CDK6, MYL5, PTGDS, PGRMC1, H2BC21, HGFAC, CLIC2, SPRR1A, SPHK2, SLC67A1, FTL, TGFBI, EDEM1, XRCC6, DDX3X, CFD, MGLL, SLC22A5, LTB, RAB40AL, ITPR3, PAPPA, COX7A2, ANP32E, CA2, ISG20, LGALS3BP, SYNE1, SETX, FUS, LY6E, BST2, ITPA, FOSL2, STX11, ICAM1, PMVK, IFIT2, ENPEP, ANXA1, UBE3B, GMDS, RPS4X, POLR2L, RPS10, ARHGEF16, GPR143, MMP7, PPP2CB, AKR1B1, CHUK, WBP2, LGALS4, TNFRSF1B, CDKN1A, KPNA2, CACNA1B, GTF2A2, RASSF2, GPR6, MGST2, LIMK2, UBE2D1, SLC7A5, CRIP1, CLEC2B, GYPA, PI3, SLC1A7, NDUFS2, CAV1, SLC16A4, SP3, QKI, DDX3Y, ANKRD12, AKAP12, ATP5F1A, UBE2I, IL18R1, MEF2D, MCL1, SPTBN2, SF3B4, CNN3, PHB1, CA12, OLFML2B, ZNF548, HYOU1, FOXO4, SCN1B, LAPTM4B, ENG, MYOG, AHCY, MAF, ADGRG1, MIF, MMP24, ETV4, CTBS, ECH1, SOD3, MACROH2A1, ZNF324, CYTH2, RPS27A, ALDH1A1, MAL, H2BC14, MKNK1, RRAGD, SPOCK2, VAMP1, RARRES2, C8G, PDK2, PPP1CA, ATP6V1G1, SIN3B, CEBPB, ZFP36L2, NINJ1, AP1B1, GSTM5, POP5, PTPN3, FBXO46, NHERF2, KBTBD2, ELAVL3, ACAA2, DDX46, VAMP8, SCN7A, C3AR1, RIDA, ACADVL, CLDN14, CD48, SFN, PDIA2, LZTR1, LRRC41, CYB5A, TMBIM6, ADGRB2, MAOA, LGALS9, FCGBP, CLDN8, GADD45G, ABCG1, TLK2, MRC2, CAPZA2, JUND, ARPC3, DYNLT1, AOX1, SLC6A7, DFFA, MT1F, SERPINF2, PDCD6, ARHGDIB, PDZK1IP1, SEC16A, ACADM, STK17A, APOBEC3C, SMARCA2, ATP1A1, PHGDH, KCNQ3, PKMYT1, ARFIP2, SLC15A1, CAP1, MTF1, AKAP13, PFKP, DGKA, CYBA, MCF2L, UBXN1, SFRP1, ATP12A, APEX2, NCOA4, CASP8, PCSK7, SDHD, EFNA3, PSMA4, ANPEP, COL9A1, BRD2, PCK1, TNFSF10, ATP6V1H, FCER1G, GFRA3, ANP32A, PCCA, TYMP, LSAMP, SPAG9, RLBP1, TDRD7, FBN1, SPINK1, EHMT2, THAP3, GRIK5, PRDX3, CTAG2, SLC25A17, SORL1, SDC4, CYP17A1, CTSH, ATP6V1A, IRF1, TROAP, PFDN4, TCL1B, WAS, STARD8, SORBS3, CAPRIN1, NDUFA2, WARS1, CLIC4, NDUFS7, LTB4R, USP13, PFKFB3, NECTIN2, LUM, RUNX2, ADAM8, KLK2, COL4A3, INPP5J, IGSF6, IMPDH1, SLC67A2, PTPA, EIF3F, DUSP9, ZNF35, DNAJC11, RGS2, CYFIP2, ACSL1, PEA15, TRAPPC6A, NKG7, DHRS7, ATP8B1, CBX4, GPNMB, SPINT2, PLAU, TSPO2, POLD3, FCN1, BNIP3L, KPNA3, FST, HIC1, TTLL5, DRD2, TAGLN, KLKB1, ITGBL1, ITM2A, AGT, HSPA6, TAGLN2, BMP4, KPLCE, SLC22A14, SLC17A3, CLDN4, EMP3, LYN, NUDCD3, RPS21, B2M, RSU1, CAPN3, DSTN, CBX6, COL6A3, RPL41, NR6A1, DHX34, ABCC5, EHD1, PRODH2, EPS8, TNFRSF10B, CD52, KLK8, LRP3, PSAP, SERPINA1, FSTL3, LGALS1, TRAF2, SUSD6, RBBP8, PRKCD, SDC1, HECW1, APOA4, TSC22D3, HCN4, BBLN, WDR1, RHBDF1, MYO1F, FBL, PPIB, DYNC1I2, SLC18A3, DLGAP1, COL4A2, MOXD1, PDIA4, ACO2, CXCL13, TLN2, CCL21, ACAP1, TFPI, FOSB, ADGRB1, FKBP1B, ANAPC13, CCDC57, SP110, TSC22D4, MGA, FNBP1, RNASEH2A, USP9X, LITAF, CASP4, CD27, GLA, CCR1, TLN1, GUCA2B, NARS1, SLC5A2, CRIP2, RNASE6, GIGYF2, TLE2, CCDC22, POLR3D, MED1, RPS23, VOPP1, S100A9, HAGH, HLA-DMA, LAPTM4A, VIM, PTPRF, HSD17B8, NDUFAB1, FBLN5, C7, TAX1BP1, LST1, SLC16A6, PES1, IGFBP4, AHNAK, PSMA3, CD37, ADD3, C1D, SNRK, UBE2L6, SPARC, ATP5ME, CDK2AP2, SMOX, PCNX1, GJA8, CHRND, MYD88, CANX, SLC6A11, MTR, EZR, MFAP4, MAZ, DUSP6, MT1E, CTNNB1, FMO1, UQCRB, EEF1A1, GSS, TCEAL1, PAXIP1, ATP1A2, TRAP1, KDSR, GPR65, P2RX6, HBB, NEU1, BAHD1, S100A1, TOB1, CPVL, MUC2, TRIOBP, HOXA11, DNAJB1, STAU1, LPL, UNC5B, PACSIN2, TNIP1, LGMN, MCM3, CD300A, HMGN1, CAVIN1, LEPROT, MAPK11, GJB3, ATOX1, P2RY14, ST13, LIPA, PIK3C2B, COX6C, SUOX, DDAH2, BGN, CLU, VAPA, ST3GAL2, CXCL9, DAPK2, LYPLA2, CSK, ANP32B, HAP1, CST7, ACTA2, MT1G, NCKAP1, GABPB1, IVNS1ABP, ARL4C, GTF2H3, KATNB1, IFITM2, CD151, PPAT, UCP2, GK, PNP, AQP1, HOXA10, CDH16, IGFBP3, MTHFD2, COX7A1, VCL, C6orf62, SCN4A, HNRNPA1, CHSY1, NUMA1, TLX1, CRTC1, PLK1, CTSD, HLA-DOA, PNLIPRP1, PSMD5, COBLL1, ATP5MC1, KCNB2, SKP1, CCL22, CHKA, GPC3, AKR7A2, GADD45B, PDIA6, TSPO, PTPRCAP, NCOA3, IQGAP1, AGAP2, FCGRT, SVIL, ST6GAL1, FAIM2, POMC, CHD3, SH3BGRL, CRYBG3, CD74, OGDH, PRELP, CRLF3, CAPN2, USP20, DBP, COX6B1, COL18A1, VNN2, COL13A1, NPR3, AHCTF1, BHLHE40, NACA, TNC, PIAS4, TUBG1, HK3, ITGAX, CEBPA, PSMB3, UGCG, PTPN12, FNDC3A, SLC30A9, ATP6V1B2, PSMB10, YARS2, ELOVL5, PDE6G, XPO1, GPD1, EIF5A, AQP8, MMP9, CLK1, PTCRA, UQCRQ, CHST15, GPX3, TOM1L1, GADD45A, NBN, TNIK, HSD11B2, ETF1, SHBG, RYR1, MDK, C1S, ADGRF5, STAC, MYL12A, CD81, NPAS1, TAOK2, GDI1, COL1A1, EIF3D, PDHX, GIPR, NPM1, CRABP2, BARX2, USP10, NAMPT, SERPINB1, MORF4L2, CD3D, WDR7, ZBTB16, HNRNPH3, FLOT2, GSTM3, IRF9, PTMS, DHRS3, CNOT2, CHAF1A, SPP1, ITGAM, FGR, RAB31, IMPA2, FYB1, AGXT, ACLY, CD9, ACTB, MT3, RAP1GAP, PLCB2, NFKBIA, CHIT1, CFI, EIF3M, LNPEP, ATP6V0E2, MYH9, CSRP2, SLC12A3, EDN2, LRPAP1, BECN1, CXCL2, SACS, DAO, CLIP2, IL17RA, RPS16, ENPP4, TRPM2, ADSS2, TPP1, ZNF175, HLA-DQB1, OVOL2, HOXC5, GPX1, PSMB9, PLEK, AP1G1, INTS10, LBP, RPL32, AHR, DOCK2, CD59, APOC1, VRK1, CTF1, TMEM59, KNG1, SLC38A3, RPL38, EIF4G2, ANXA13, TIE1, RGS1, IFIT3, CIRBP, PEMT, SELL, ECHS1, IDH2, SLA, SARDH, ARPC1B, MBNL1, GCGR, GBP2, PTPRN, KLHL9, CSRP1, LAD1, CSF1R, HNRNPA2B1, ZNF22, EIF2AK2, AHDC1, SLC7A7, PXN, BZW1, KCNQ1, NUP62, HDAC6, JOSD1, ALB, SLC6A6, TNFRSF13B, SLC4A4, VAV2, PHF8, TECR, MYLK, HPGDS, CRYM, NUCLEOLIN, BPHL, HOXB7, SOX15, HPD, LMOD1, KCNJ15, PLXNB1, DBI, NAB2, ACTL8, KCNH2, S100A11, TAB1, RPL8, UMPS, SOX1, UBE2B, NOP16, DECR1, IL1R1, TADA3, CLCN7, WNT6, HOXB1, ACAT1, AKR1C3, LDHB, GAB2, ACAA1, OSBPL8, TSPAN9, TACSTD2, MTMR2, SF3A2, KDM6B, FOLR1, CREB3L1, FPR2, FTH1, TGFBR2, TRA2A, LILRA4, AFG3L2, PFN1, TCL1A, KCNN4, CD53, PTPRU, SLC35A2, TUBA4A, FOXI1, NDUFA7, IL7R, LTF, HLA-DRA, HLA-DMB, SERPINF1, USP34, PHYH, VPS39, IFNGR2, MYO9B, COX5A, ATP11B, HMGB2, ATF1, DDX11, TPM1, VAMP5, EFHD1, ARHGAP26, GALNS, COPB1, EIF4EBP1, CYP4F11, SEPHS2, KIDINS220, JUP, TTC1, FBP1, TREH, LAMP1, MAPK8IP2, CYP4F12, RBP4, CCKAR, ARID4B, LCN2, FGL2, ST3GAL4, AMPD3, TAF10, USP11, ETHE1, DUSP1, LPAR2, GYPC, FLNC, MPRIP, LCP2, NDUFB1, PLIN3, IFI6, TST, ITGA3, CXCR4, DNM2, ATP1B1, CDH22, GRIN1, TNFAIP3, ANXA4, FAM50A, JMJD1C, NFIX, PLXNB2, SHC1, APLP1, GATM, ABCD3, FOXJ1, AIF1, EPS15, CTSF, MAN2B1, HIBCH, MT2A, ENO1, SCNN1D, KDM4B, RPS12, SELENBP1, KLF4, ATP5F1C, KRT33B, CREM, GLS, POLD2, HMGCS2, DEGS1, IL2RG, LAMP2, HMGN2, MUC6, DDC, ESD, DEK, MXRA5, ENPP2, BAX, TMSB10, GZMK, HYAL2, TBCD, FCN2, CES2, SECTM1, IFI27, TAP1, HPCAL1, SPARCL1, FLNA, PDE4B, IQGAP2, BAIAP2, NHERF1, KLF5, ENSA, GCNT1, PRSS22, RPS27, HLA-DOB, CABP1, IFNGR1, SELPLG, PLAUR, DNAJC22, RALBP1, ABCD4, MAFF, COL3A1, RPS19, GFPT2, PDIA3, TSPAN1, PTH1R, ODC1, SLC2A3, GRK6, MPP1, HTR6, PNPLA2, MMP25, PFKL, SAT1, YWHAH, CAPZB, CCL2, TMPRSS6, EML2, UMOD, TBC1D4, ALDOC, RNPS1, SLC7A8, MPHOSPH8, PCDHGB7, RGS16, SYPL1, DNAJC16, ALAD, NQO2, FBXL7, RPS4Y1, EBP, ANXA9, TULP1, TIMP2, EML3, GPR17, DDX17, GLO1, PRDX4, THUMPD1, PLSCR1, BBOX1, SORD, MXRA8, ESPL1, ROCK1, PTTG1IP, DHX9, KCTD17, ARPC2, DPT, RAB11FIP3, RUSC1, OPLAH, TAF15, IL1RN, AKAP9, ARHGAP22, PTGS2, FABP1, VAT1, CREB3, CLNS1A, STK10, ARID5A, AMOTL2, KLF6, KRT8, DDIT4, RBM38, RELA, CLBA1, NAT2, RNF103, EIF4B, NUP58, RHOG, MSI1, EML1, YWHAQ, KIAA0513, ACSL6, DLD, NTSR1, PTGS1, SRP9, CD19, REN, NXF1, FAT1, CLDND1, SCAP, KIFC3, LCMT2, ARF4, ALDH9A1, PTPRC, PPP1R15A, RAC2, NDUFA1, CRYBA4, PCNA, HLA-DPA1, B4GALT1, FKBP2, TNFAIP8, AURKC, SLC37A4, EWSR1, SLC30A3, PKN2, ADGRE1, RUNX3, RPS18, NUP98, PGK1, UROD, PPM1G, TRIM15, CD99, NFE2L2, ACO1, DCBLD2, COX8A, CADM4, KANK3, TM4SF5, LTK, CDK19, PRKD2, UVRAG, UTF1, KLK6, BNIP2, NPY1R, NUPR1, RPS17, KLF9, KCNK3, CLDN5, HCLS1, HTRA1, EEIG1, PRM1, SRGN, TGM1, LY6G6C, HADHB, RASSF1, ELOC, IVD, RETREG3, H1-5, SERPINE2, EVPL, SNAPC2, EIF3E, CTSC, NTRK1, RHOC, ERCC8, SLC4A1, HMGCL, PRKAR1B, ZNF91, GYG1, SEL1L3, TEX261, CYP4B1, CDH6, ZKSCAN3, ADCY3, TSPAN7, CSF2RB, PRRG1, ARB2A, SLC2A5, NF2, ARL6IP5, C1QL1, AQP9, GRIP2, HSPB2, ACTN1, BTN3A2, CYB5R1, ANGPT1, SLC20A1, THBS3, KIF2C, CCL19, KIAA0586, RBPJ, FHL1, IER3, CHI3L1, ADM, CXCR3, TACC1, NDUFV1, GNG12, FAM53B, MCM2, TSPAN8, GRN, AMPH, NAP1L1, C6, SNRNP70, ILF2, FAT2, CD46, CAPN1, LY6D, ATXN1, SSR4, RAB14, KRT13, TXN, EPHX2, CYP11B1, PGAM1, CSF1, KIF21B, OGT, RPL27, RANBP2, PFN2, HTR2B, GJA1, CAPZA1, HCK, RENBP, GMFG, GNAI2, SLC22A24, LRRFIP1, RAN, RPL12, KLK1, XAF1, TUBB2B, FOXD2, ATP6V0C, DMBT1, SLC27A2, YIPF2, ACTR2, AUH, UBC, ITGB2, LMTK1, DGKD, SEC22B, ACTR3, CELF2, STAT3, ATP5PF, MYL6, FSCN2, ALDH7A1, HNRNPL, RPS15, SDHB, C1R, TRIM2, SLC39A14, OVOL1, NADK, BTN3A1, CHST3, STK11, ST3GAL1, TXNIP, LCN1, CHRNA4, FCHSD2, PIGO, HLA-E, MFGE8, SNTB1, ITM2B, G0S2, CDX1, FADS2, ASAH1, DPYSL2, CFB, DCAF11, VENTX, PDE10A, LRRC32, FUT3, PODXL, SHOC2, IER2, RAC3, BASP1, IL18RAP, SYNGR2, SPTLC1, GGT5, RPS6KA4, XBP1, FDX1, SASH1, CD24, SMARCB1, MYOF, WSB1, UROS, IFIT1, JAM3, COX5B, BIN1, ETS2, LILRB4, B9D1, APP, MAML3, MX2, FMNL1, PRDX2, RPL10A, ACP5, SOX12, H2BC12, CRYAB, LPXN, GSTP1, NCF2, PDX1, TRANK1, CEBPD, ACE, ARSL, BTG2, FOXH1, KRT18, CCND3, TYROBP, PPP1R1A, EFS, RPS24, AGRN, N4BP1, IRF8, RPL29, VAMP2, TNF, IL1B, CSTA, DAAM2, AGPAT2, CD163, MGST3, SAR1A, HSPA12A, TRMT1, SRRM2, BST1, BIRC3, CFAP410, KCNAB2, TDP2, CLEC11A, RPL24, GBP1, GABARAPL1, KLF10, CTTN, HSPD1, PDK1, INTS3, CCL5, BCAP31, YWHAB, ADAMTSL2, BAP1, MAOB, LMTK2, FARP2, CD8A, CHRD, IGSF9B, MX1, P2RX5, KDELR2, CYBB, BRD1, GCH1, HMX1, APOC3, DDX21, SLC28A1, CD70, RNF187, ATP6V0E1, RAB13, MNDA, ARL6IP1, BMP1, TMEM8B, COX6A1, LGALS2, BMPR1B, CCN1, CYP27B1, RAMP3, GAPDH, MKRN1, UQCRC2, CD14, MADCAM1, HR, PRSS23, RBM42, FCGR2A, MUC5AC, RGS19, HSPE1, CNGB1, SSTR2, FABP4, UBXN2B, PRKAR1A, F2, AOAH, MSL1, SOD1, SULT4A1, FCGR3B, TBXAS1, CD247, CD55, TGM2, KAT2A, CCN5, PROM1, SFI1, STX10, HYAL1, CTBP1, FOLR2, CCL16, PSMB8, PSMC3, ISG15, DDIT3, DUSP2, PEX5, GRK2, JAK1, SFTPB, TMSB4Y, TJP1, RAB35, GRHPR, SLC3A2, TMED2, CD164, ZFP36L1, GCA, RBM3, CCL4, IFRD2, MOGS, PLEKHG3, ANXA3, IFITM3, ID3, TLR2, CD83, PLPP1, ISLR, GRIN2A, GRM4, RAP1A, SLC12A1, HAAO, GAMT, PALLD, EIF1, PRSS53, CXCL1, AFM, REPS2, RPS3, SLC75A1, ATP6V0A1, RPLP0, ATP5PD, GLUD1, RERE, XPNPEP2, RPLP1, STXBP3, AMPD2, TLE5, CLIC1, GNG7, SYP, PPIF, CYC1, EDA, NCAN, EGR1, PLPP3, NDUFS6, ADH1A, ARPC5, DPEP1, SLIT1, ADAM11, TFAP2B, MT1X, SDHA, C1QB, RGS10, DIO1, RTN4, MMP14, LYPD3, MAP1LC3B, PTOV1, STX1A, JCHAIN, RAPGEF2, ANXA5, MDH1, RAPGEF3, CDC25B, MGAM, DUS4L, MGP, POP1, CRAT, PIM1, PLXNC1, TWF2, WDTC1, TUBB3, CCDC69, IRS2, ADAM15, SYNPO, ASPHD1, BSG, RPS14, SAMD14, CHN1, WWC1, PLCG2, RBM5, TIPARP, DENND5A, CTSA, TMC6, ENTREP1, MEGF6, SSTR3, CSF3R, ZMYND10, DUX1, ITPK1, SMCHD1, DENND2B, ARHGEF6, PKN1, NME1, PGAM2, SQSTM1, RYBP, NFATC4, SLC25A3, HRG, SERPING1, MBOAT7, FAM8A1, NDUFB8, SLC25A44, HSPG2, TRPC4AP, ARHGEF17, DNAJA1, PCBP4, ARHGAP25, NR2F2, GABBR1, ACP1, LDHA, G3BP2, WFDC2, DOC2A, ATP13A3, ACOT13, HAUS5, WTAP, PMM1, MTFR1, LRP10, ABLIM1, TULP3, ADCY6, ZFAND5, TBKBP1, KIF1C, SGPL1, RPS6, HLA-F, PLEC, HDAC4, MMP17, TBL1X, TLE3, IL1R2, ESYT1, ZFP36, CDC42EP4, BDKRB1, RPL37A, PDE8B, AGPAT1, ARHGAP12, SERINC1, SLC9A8, TMED9, RPS9, NDRG1, SSBP1, STAB1, RASSF9, GSTO1, SEC14L1, ARL2BP, TRIM23, CPNE6, TIMP1, CTNNAL1, DPF2, CEP152, SLC25A5, TCIRG1, CYP3A5, KCNMB1, ETFA, FKBP5, NCR2, NPTN, TMCC2, GLUL, ITGB1, S100A8, AEBP1, ZNF292, BTG1, TES, ELL, TSC2, ALDH2, SLPI, NIPSNAP1, FBXO7, PSME1, MUC1, CRYZ, VCAM1, TCEA1, NOTCH2, COLQ, ARHGAP45, DPYS, SERPINA3, NFKBIB, CLIP3, RPL36AL, RPS29, IDH1, USP2, RAP1B, GHITM, HADHA, COG5, RNF41, DNASE1, COX7B, SDHC, PCBP2, DUT, ACHE, ANGPTL2, CALB1, PIGR, CBFA2T3, HPN, STOM, MVK, MXRA7, OCA2, USP22, ICAM3, TNFAIP2, AMOT, FGF8, U2AF1, LYZ, CDC42EP3, MICA, TNFRSF1A, PRNP, PHYHIP, MAD1L1, NRG1, ADAM19, ATP5F1D, NQO1, RPL7, GATD3, MARCKS, CCND1, RHOBTB2, ALPL, EFR3A, EIF4A3, ACR, IDO1, SERPINB6, HMGCR, ASGR1, SELENOP, PMP22, LTC4S, CD300C, UQCRC1, TRIM29, AKR1A1, HSP90AA1, IL32, EEF1D, CHD4, TMEM123, IGFALS, ASS1, PFKFB1, LSP1, LBR, GPT, COX7C, MAPRE1, PSMC2, PLP2, ATP6V0D1, MTDH, TUFM, GLI1, UQCRFS1, HLA-DRB4, BLVRB, EEF1A2, RPS28, CP, S100A2, MDH2

Column: 11030_2026_11528_MOESM2_ESM.xlsx-S6-Table_S6_AKI-related_genes_in_turquoise_module
Genes (357): NIPSNAP1, CPNE6, MAF, AGXT, AKR1C3, ATP5F1D, REN, MT1F, HMGCS2, SLC67A1, COX5B, SLC35D1, CLDN8, KLF9, NHERF1, LDHB, SPHK2, PLOD1, IGFBP4, APLP1, ACO2, HSD11B2, SLC25A3, SLIT1, THY1, NDUFC1, AFM, ALDH4A1, AHCY, HERPUD1, SH3YL1, UQCRC1, NINJ1, GPX3, ST3GAL6, NQO2, CD164, NPR3, PDZK1IP1, BAIAP2, TMBIM6, BHMT, GATD3, PGRMC1, SHBG, FTH1, SLC7A8, SLC46A3, CYP4F2, HPN, GSTO1, UQCRQ, SLC36A1, FOXO4, PLPP3, FBP1, PEBP1, COX6C, IMPA2, ACP2, OGDH, PES1, SLC34A1, LAMP1, ATP12A, SLC25A5, COX6B1, TRIM15, TRAPPC6A, PEMT, ATP5ME, AFG3L2, FCGRT, HADHA, ARSL, IDI1, CES2, DNAJB1, GNG7, MAOA, CRYM, NDUFS2, FOLR1, CYP17A1, ANXA9, SLC28A1, ATOX1, ECH1, CAT, DDC, SLC22A14, USP2, ENPEP, IQGAP2, SOD1, HMOX1, SDHA, NDUFA7, MT1E, APOC3, GRHPR, APOM, BCKDHA, SLC38A3, PDK2, RHOC, POLD4, NDUFB7, ADGRF5, EPB41L3, G6PC1, TEX261, EIF6, ATP6V0C, ACOT13, ALDOB, TECR, SARDH, SORD, SCAP, ALDH9A1, SLC2A5, GCH1, NDUFS7, ATP6V1B2, MPI, GATM, DNAJC22, ACAT1, VEGFA, CYP27B1, IFRD2, POLD3, HAAO, ALDH6A1, ATP6V0A1, SLC17A3, EPHX2, ACAA2, HPCAL1, RIDA, CHST3, TM4SF5, ATP1B1, KCNAB2, PNP, CD83, TMT1A, TSPAN9, NDUFAB1, SLC22A24, TPP1, STAU1, MT1G, COX7C, COX6A1, HYAL1, S100A1, PLAAT3, MGST2, ATP6V0D1, AOX1, RENBP, ALDH7A1, TUFM, GLUD1, PARK7, ESPL1, GPD1, GADD45A, MDH2, SERPINF2, SLC37A4, SLC3A2, PCBP2, COX7B, LRPAP1, TREH, ALB, DPEP1, LSM3, NFKBIB, GYPA, SCN7A, SLC7A7, DNAJB5, KLK1, SCNN1G, SELENBP1, FKBP2, SLC27A2, ATP5MC1, SLC5A2, SLC22A5, DDIT3, PHYH, GK, GHITM, CA12, HADH, DAO, UQCRC2, RAB11FIP3, ACE, TUBG1, FUT3, ATP5F1A, SEPHS2, AKR7A2, ALDH2, AZGP1, PRKCE, HSD17B8, AGPAT1, AGT, SLC4A4, GAMT, GAPDH, SDC1, ATP5PD, PHB1, ASS1, DECR1, ATP6V0E2, MTFR1, PODXL, G0S2, HECW1, TSPAN7, INPP5J, CA2, HPD, LGALS2, CYB5A, POP5, PDE10A, CALB1, SDHC, ACO1, LMTK2, SURF1, ETFB, RBP4, CAPN3, SPINK1, EHD1, SLC13A3, PLCG2, HSPE1, CYB5R1, NDUFV1, FBXO7, SUOX, EBP, NDRG1, BBOX1, PLG, ALDH3A2, SLC4A1, ADM, OAT, CSDC2, CTSA, SLC22A6, LGMN, HTR6, PGK1, CCND1, CYP4F12, TST, MME, SLC25A44, PTH1R, PLIN2, ST3GAL1, ALAD, XPNPEP2, SLC12A3, MPP1, CLSTN3, ETFA, KLKB1, NDUFA2, QDPR, NDUFA1, EEIG1, HSPA12A, GLRX, HDAC6, GPT, PCK1, MGAM, BPHL, TXN, IDH1, COQ9, HAGH, PRODH2, AQP1, UQCRFS1, HIBCH, MIF, ALPL, FMO1, PFKL, POLD2, PHGDH, ALDH1L1, DCAF11, FABP1, HMGCL, DHRS3, PMVK, HTRA1, CEACAM1, SDHB, MDH1, CHRNA4, DIO1, FOXI1, PEPD, AKR1A1, SLC17A1, FDX1, DPYS, BTD, ACAA1, BLVRB, CYP3A5, COX8A, ATP5F1C, ACP1, STARD7, NT5E, GSS, PEX5, ACP5, TLN2, FTL, PRDX1, ECHS1, IVD, PLEKHA6, CYC1, POLR2L, ESD, CRAT, SLIT2, PACSIN2, BST1, UBB, PMM1, KCNJ15, TBKBP1, CTSH, ACOT7, PCK2

Column: 11030_2026_11528_MOESM2_ESM.xlsx-S7-Table_S7_Enrichment_of_core_genes_in_AKI_tissues; 11030_2026_11528_MOESM2_ESM.xlsx-S7-Unnamed_7
Genes (11): BCKDHA, PLG, ETFBKMT, ECHS1, FBP1, GPX3, ACAT1, ALDOB, PFKL, ACO2, SLC2A5
